Paper: PMC11577602
Gene lists read by software from the paper's tables and supplementary files (Rummagene). Names were converted to human gene symbols, whatever the organism studied; row order is not kept.

Column: 12864_2024_11022_MOESM1_ESM.docx-0-Name_of_the_circRNAs
Genes (10): GPI RGS3 RPN1 GRK2 ADGRG1 EHBP1L1 RHOA HSPA4 JUP SLC4A1AP
